Paper: PMC2613784
Source: Rummagene, which extracts columns of genes from supplementary tables. Genes are given as human symbols even where the study used another organism, and not in the table's order.

Column: v1.xml-Table_1-Unnamed_0
Genes (5): GPX3 GPX2 GPX4 SOD2 SOD1
